Paper: PMC11122408
Source: Rummagene, which extracts columns of genes from supplementary tables. Genes are given as human symbols even where the study used another organism, and not in the table's order.

Column: ijms-25-05563.nxml-Table_1-Unnamed_0
Genes (9): ACAN BASP1 BMP2 COL4A2 ITM2A OLFML3 S100B SMOC2 UPP1

Column: ijms-25-05563.nxml-Table_1-GeneID
Genes (11): ACAN BASP1 BMP2 COL1A1 COL2A1 COL4A2 ITM2A MGP OLFML3 S100B SMOC2
